Paper: PMC8989679
Gene lists read by software from the paper's tables and supplementary files (Rummagene). Names were converted to human gene symbols, whatever the organism studied; row order is not kept.

Column: 41393_2021_Article_692.nxml--Name
Caption: SC injured compared to sham injured rats identified seven proteins that were differentially abundant (±**2**)  Protein changes in rat blood following complete spinal cord injury compared to sham injury at either 14 days or 112 days following injury14-3-3 protein zeta/deltaCPSERPINA3kSERPINAA3LAPCSActin, cytoplasmic 2A1i3AHSGAPOA4APOBFGBFGCFN1GSNMug1Mug2GC
Genes (28): SERPING1 C6 APOB GSN C5 ORM1 APOC1 SERPINF1 APCS FGG CRP APOE CFH LUM ITIH4 C7 PROS1 FGB SERPIND1 SERPINA1 ATRN C4A FETUB APOH FN1 KLKB1 C9 A2M

Column: 41393_2021_Article_692.nxml--Protein
Genes (9): APOB GSN APOA4 APCS FN1 AHSG FGB GC CP
